Paper: PMC8293608
Gene lists read by software from the paper's tables and supplementary files (Rummagene). Names were converted to human gene symbols, whatever the organism studied; row order is not kept.

Column: DataSheet_1.csv--Unnamed_0
Caption: Antibodies used in these experiments can be seen in **Supplementary Table 1**  Click here for additional data file
Genes (90): NR4A2, KLF3, FOXP3, VDR, ZBTB49, MAF, AHR, MYBL1, BMAL2, SATB1, TERF2, NR4A3, ZNF319, FOSB, ZBTB7A, NFYC, HIVEP1, ZNF200, SP1, ZNF426, FOXP1, ZHX2, TRPS1, NR3C1, TSHZ1, REL, LEF1, BACH2, SP110, FOSL2, MLXIP, KLF8, ZMIZ1, E2F1, HMGB2, TCF7, ZNF439, STAT6, ZNF561, HLF, ZSCAN18, ZNF559, ARID4B, CSDE1, ZBTB11, KLF6, PPARG, MXI1, E2F7, UBTF, NR4A1, TADA2B, ZNF212, HMGB1, TP63, YBX1, ZNF687, GATA3, FOS, BHLHE40, ZHX1, GLI3, TSC22D2, E2F2, NFAT5, ZNF101, ZNF776, KLF9, SMARCC1, PRDM2, GTF3A, ELK4, ZSCAN29, TULP4, NR3C2, PLAG1, ARID5B, PRDM1, NR2C1, HIVEP2, RORA, ZNF844, IKZF2, E2F8, SMAD5, ARNT, AFF2, PIAS1, ZNF681, STAT4
